Paper: PMC10753647
Source: Rummagene, which extracts columns of genes from supplementary tables. Genes are given as human symbols even where the study used another organism, and not in the table's order.

Column: MCO2-4-e462.nxml--Protein_gene
Caption: of mitochondrial fission, fusion, and mitophagy have been elucidated in different cancer contexts (Table **3**)  Summary of key regulators of mitochondrial dynamics and mitophagy in cancerDRP1MFFFIS1MFN1MFN2OPA1OPA1 or MFN1/2ParkinPINK1PINK1 /ParkinBNIP3
Genes (7): BNIP3, FIS1, MFF, MFN1, MFN2, OPA1, PINK1
